Gene lists read by software from the paper's tables and supplementary files (Rummagene). Names were converted to human gene symbols, whatever the organism studied; row order is not kept.

Genes (23): AAK1, ADK, ADPGK, FES, GAK, MAP2K1, MAP2K2, MAP2K3, MAP2K5, MAP2K7, MAP3K7, MAPK1, MAPK3, MAPK4, MAPKAPK5, MLKL, NME1, PFKL, PFKP, PGK1, PKM, RPS6KA1, RPS6KA3
Column: 41467_2020_17027_MOESM5_ESM.xlsx-Fig_6-Figure_6f; 41467_2020_17027_MOESM5_ESM.xlsx-Fig_6-Figure_6g

Paper: PMC7316778
